Paper: PMC3437188
Gene lists read by software from the paper's tables and supplementary files (Rummagene). Names were converted to human gene symbols, whatever the organism studied; row order is not kept.

Column: v1.xml-Table_2-Gene
Genes (17): BMP4, CRISPLD2, FGFR1, FOXE1, GABRB3, IRF6, MSX1, NECTIN1, RYK, SPRY2, SUMO1, TBX10, TBX22, TFAP2A, TGFA, TGFB3, TP63
